Paper: PMC6862740
Source: Rummagene, which extracts columns of genes from supplementary tables. Genes are given as human symbols even where the study used another organism, and not in the table's order.

Column: 40364_2019_176_MOESM6_ESM.docx-0-Entire_cohort; 40364_2019_176_MOESM5_ESM.docx-0-Entire_cohort
Caption: sex and morphology, are shown in Additional file 5: Table S4 and Additional file **6**  Additional file 6: Table S5. Associations of PR expression status (negative vs positive) with common mutations in the entire cohort, intestinal-type tumors and pancreatobiliary-type tumors, allover and stratified by sex
Genes (8): SMAD4, ERBB3, SMARCA4, APC, TP53, KRAS, NF1, RNF43
